Source: Rummagene, which extracts columns of genes from supplementary tables. Genes are given as human symbols even where the study used another organism, and not in the table's order.

Genes (5): WT1 TMEFF2 CDKN2A RASSF1 CYGB
Column: 6605953a.nxml--Unnamed_0
Caption: p16INK4A, CYGB, RASSF1, RARβ, human telomerase reverse transcriptase (hTERT), Wilms’ tumour 1 (WT1) and TMEFF**2**  qMSP PCR conditionsTMEFF2hTERTWT1RARβRASSF1CYGBP16INK4AActin β

Paper: PMC3008600
